Gene lists read by software from the paper's tables and supplementary files (Rummagene). Names were converted to human gene symbols, whatever the organism studied; row order is not kept.

Genes (1799): PSMC6, TINAGL1, CEP295, IMPA1, CD55, HSPA13, LIPG, C8B, PHKA2, CEMIP2, COL4A1, CNOT12, ST3GAL2, GLUD2, KPNA2, RACK1, IGSF8, PIN1, MAP7D1, CRIM1, PAMR1, ADH5, ALDH1A3, PSMA1, CREBBP, GDI1, PCDHGC3, CLEC11A, EIF4EBP1, LUM, CAPN2, ITM2B, CFHR5, TTR, THBS3, CTSH, UGP2, PSME2, NUCB1, AIFM1, TWSG1, MT1E, LAMA3, EIF5B, MKS1, NPC2, EFNA5, PTX3, NEU1, EPHB2, IGFBP4, CDH6, ERAP2, CAPRIN1, CAPNS1, DNAH5, MTPN, CHSY3, FBLN5, ACOT7, PDCD6, AFDN, NBAS, PCSK5, ADAMTSL4, ADAM19, PLBD2, MALRD1, EIF1, CCDC80, FAS, SCPEP1, PTMS, SRPX2, HNRNPD, SHBG, CSF1, CDH4, INAFM1, ANGPTL4, PALM2AKAP2, IGFBP7, A2M, FN1, SSB, AGL, TXNRD1, LAMA5, SEMA3C, TRAP1, COL5A1, CFD, MAP2K2, NAGLU, ADAM10, CALU, PCDH12, LMTK2, RRBP1, FCGBP, MANBA, CLTA, TJP2, CAT, CACNA2D1, GLA, TFPI, DCTN2, CAP1, GJA1, CTSA, EXT1, MYL12A, LAMC2, IL6, CDH11, PSG4, UBA1, AKR1A1, SDC4, PSMB4, NENF, CORO1A, NAXE, TUBA1B, CALR, TLN1, GOLM1, TOR1B, ANXA2, ANKRD26, SERPINH1, BAZ1A, AP1B1, NDRG4, EIF3CL, TRIOBP, COL5A3, B2M, CBX3, VASN, SRPRA, HNRNPAB, ARHGAP35, DSTN, LYZ, GABARAP, PSME1, OLA1, HEXB, UBE2I, XXYLT1, TIPE2, CYFIP1, PABPC1, P4HB, GC, CREG1, IL6ST, PA2G4, LTF, HINT1, PRDX6, SERPINA10, NFASC, TPI1, PLAU, VPS26A, MYH9, SLC39A10, RTRAF, UGGT1, CUTA, C3, EXOC3L4, ACP1, NRAS, CMPK1, CXCL3, MMRN1, RASGRP1, DNAJC3, PLG, COMP, MMP1, PCOLCE, C9, PTGDS, TGFB2, NPTX1, TOM1L2, TNFAIP6, CAPN1, SERPINA1, OSMR, SPTBN1, VIM, PCSK9, FN3KRP, PSMB1, EIF3B, TNS1, S100A16, PLXDC2, MYCBP2, CPA4, PTK7, NUTF2, MAN2B1, MYL6, OBSCN, GBE1, AARS1, EVA1A, MT1H, REXO2, PDGFRB, PFDN6, SH3BGRL, MBTPS1, EFEMP2, CLTC, GOT1, TNFRSF12A, GRN, HPRT1, LTBP2, GLOD4, RHOC, CAB39, PRG4, AP1M2, NTM, ATIC, AKR1B15, RPS16, PLEC, NTN4, UBXN1, RPL12, MRTFB, PFDN1, ELOC, PPIC, SERPINE1, UGDH, THOP1, ARPC4-TTLL3, INSL4, GLRX, PRNP, F5, GNAI3, GAS6, PTPRK, GFPT1, ADAMTS4, AP1M1, DYNC1LI2, NPR3, NPM1, NHERF2, SERPINA3, GALNT2, PPA2, SIL1, CLCN1, FH, SET, SAR1B, COLEC10, PLIN3, ESD, HLA-A, MYG1, RAB8A, ARHGDIB, METRN, SOD1, EXT2, CFL2, FBLIM1, PDLIM4, CXCL12, GNB4, PPP2R1A, SHMT2, GAA, CRTAP, SEC31B, DPYSL2, MAT2A, EPB41L2, IGFBP3, CLTB, LAMP2, GLT8D1, LETMD1, AKR1C3, SLC38A10, SERPINB2, RPL30, ADGRL2, PREX1, ISLR, FKBP4, PFN1, COX6B1, PFKP, FGF7, SPTAN1, XYLT1, B3GNT2, SCRN1, HPD, CDH5, NONO, ADAMTS12, OS9, FABP1, NEDD4, UBAP2L, HLA-C, SLIT1, COLQ, DARS1, DPYSL3, PPIE, MUTYH, NMT2, LDHB, JUP, PPP2R2A, PXDNL, KITLG, ATP1A4, THBS1, AASDHPPT, FKBP1A, BHMT, CFI, SPOCK1, TGFB1, RBBP4, UBA6, SFRP4, HDGF, PTPRM, ZNF510, ACTN4, PCBP2, STMN1, SBDS, TPD52L2, YWHAH, TMSB4X, CDC42, PSAP, PFDN5, GNB2, RGN, FKBP10, QSOX2, COL18A1, ADAMTS7, PDLIM1, PTPN11, ITIH2, NUCLEOLIN, PDCD5, PGM2, APRT, GPX3, USH1G, MGAT1, EIF3J, TRIP6, NACA, RPS14, COPA, PPP1R18, TRIP10, LAP3, DBI, CAPRIN2, CHMP4B, DBN1, MST1, CHORDC1, TPST1, XPNPEP1, GLG1, VPS35, POSTN, HSPA8, COPB1, EIF4G1, EPS15L1, ACTN1, FKBP14, WARS1, RPL10, EPHA5, CLMP, GNS, METRNL, GALC, IL1RAP, MYLK3, AHCY, FASN, PCBP1, SERPINA5, ZNF484, ARPC2, YWHAQ, ANP32A, PEA15, ARF4, DCBLD1, FLG, SRM, IL33R, ELOB, MGAT5, CD63, PSMB7, STIP1, PSMA3, PPP2CA, AXL, PHPT1, FLG2, ADAM17, PEBP1, AKAP12, APOD, MT2A, CC2D1B, ADAMTS1, ZC2HC1C, CCT2, CHST11, SEC22B, LRRIQ1, TEKT1, LRP5, RGMB, PICALM, IFI30, FAT4, RPL35, TBCA, LOXL2, FHL3, SCG2, IGFBP5, TIAM2, PCNA, MAT2B, EGFR, DKK3, ACAN, CRKL, CD14, AEBP1, CCL8, AOC2, PPP1R7, ERBB2, IDUA, AHNAK2, USP28, PTPRJ, LIMA1, FAT1, FURIN, COL6A2, COL3A1, COL9A1, APLP2, UCHL1, COL12A1, INHBA, SEZ6L2, LAMA2, GDF15, RPS3A, FERMT2, TIMP4, RPS23, PGLYRP2, C4A, FAM20B, POFUT4, CORO1B, MMP19, TAGLN, PTPA, TXNDC12, ARPC3, C1R, OLFML3, RPLP0, KPRP, MFAP4, HIBCH, FBLN2, HSPA9, MGAT4B, HNRNPL, MAP1A, ICAM1, ADAM15, SDCBP, PURA, PSMD2, COL5A2, GSN, AHSG, KRT6A, GALNT5, SERBP1, PSMD1, GSTM3, EIF6, PAFAH1B2, ENDOD1, ACAT2, GALNS, LRP10, MMP3, CDH24, GALNT10, ST3GAL1, BIRC6, UBE2V1, DAG1, HSP90B1, RALGAPA1, IPO7, VWF, SH3BGRL3, CDV3, DDX39B, HNRNPC, ADGRG6, TMSB10, UBQLN2, ZNF638, UBE2NL, GLIPR2, PATJ, RAC1, PRPH, CLSTN3, JMJD8, ESYT1, GMFB, AKR1B1, LRP8, NAP1L1, DNASE2, ERP44, APOA1, RBMX, HRG, GPC1, MYO16, ATP1A1, LARP1, FUCA2, MESD, XPO1, S100A13, MARCKS, CDH2, TWF1, VPS28, PRDX2, NCAM1, B4GALT4, SCFD1, SCAF11, YKT6, ADM, QPRT, HTRA1, CFL1, ERLEC1, FBN1, LTBP4, RAI14, GP2, SNTB2, PSMD5, CPN1, RALB, C1QTNF1, CCDC50, HMCN1, FGFRL1, RAB8B, SMOC1, COL4A2, PGM3, P4HA1, PBK, AP2A1, PLAUR, PLOD3, ARHGAP1, ARSB, HGFAC, RNH1, MAN1B1, MATN2, CCN1, ADK, AAK1, EFEMP1, SULF1, CD151, ICE2, SEMA4B, TTYH3, EEF1A1, PDGFC, TCP1, PCDHGA11, NF2, CTBS, COL4A6, PLXNB2, RAB21, FZD8, PSMB3, AMH, LAMB1, SPARCL1, KRT17, YWHAG, CD248, LMNA, PSMA4, BPNT2, PTPRG, CHD7, EFNB1, ITPR1, CAVIN1, CNDP2, USP49, NUP50, PGAM2, ATRN, IDS, ULBP2, MSTN, H4C1, IPO5, RTN3, YWHAB, HDAC2, GOLIM4, TIMP3, ADAM23, FUCA1, FLNA, KIF27, TUBB, CTSS, ANKRD36, USP5, AGFG1, AHNAK, FGFR1, ADAMTS13, SERPINF1, NPPB, PSMD12, TFPI2, KRT2, CNN3, HGD, MYDGF, TFG, DCDC1, PSMA7, VASP, LRRC17, EVPL, TPM1, ITIH1, BOLA2, ACO2, HK2, GBP4, SUMO2, CKM, IGFBP2, RPL5, TMPRSS9, VWCE, LYPLA2, GALNT6, B4GAT1, DCBLD2, ALDH9A1, DNAJB11, LMAN2, XYLT2, TAS1R1, KANK2, TSKU, MEGF10, NME1, SLC3A2, GPC6, HAPLN1, RPS13, DBNL, OSTF1, KPNA3, PPP3R1, CP, GUK1, LMNB1, KRT18, AK2, FAH, DAP, ATP2B4, OTUB1, PKLR, FARP1, UTRN, NOTCH2, LOX, GSPT1, VAPA, USO1, LOXHD1, HPCA, LASP1, ATP6V1A, TLL1, LTBP3, CORO1C, PGLS, DPP7, MFGE8, TJP1, BASP1, DLD, RELT, NUDT9, TCN2, TAX1BP3, TGFBR3, CHSY1, VLDLR, PSAT1, SERPINC1, HNRNPH1, COPB2, MYLK, CRK, RPL6, EIF1AX, USP14, SLIT3, CA12, WASHC5, HSPA1B, COLGALT1, SOD3, MELTF, SPARC, MAP1B, JPT1, CD59, MAN2B2, NEGR1, PGM1, TNPO1, VWA1, CDC37, LMAN2L, SMPDL3A, FSTL3, ITIH4, LPP, COL11A1, KIT, RPL23A, PSMA8, RPLP2, KRT1, CDCP1, F13A1, ANXA10, PLAT, EIF3K, EMILIN1, COLEC12, EDA2R, LMAN1, SELENOF, GALNTL6, PDGFRA, GAL3ST2, RPSA, ARF1, SPON2, RSU1, FAF1, CCL11, RARS1, RECK, IQGAP1, PSPH, CEMIP, SNX12, ASPM, HP, RPS7, ANXA7, IL1R1, FRMD3, PRSS1, ABRACL, MFAP2, PFDN4, VNN1, PITPNA, IL1B, GNPDA1, VNN2, FST, PITRM1, RAB2A, HBA1, CS, EIF3A, EFHD2, MAN1A1, YWHAE, SERPINA7, ERC2, NCAN, PGK1, AP1G1, VCAN, EHD1, LMTK3, LOXL3, SEC24C, RAD23B, RAN, ATXN2, PTBP3, EEF1B2, SCP2, CBLN4, FMOD, DDT, MYH4, PTMA, CBFB, AFAP1, ARSA, SPON1, ACTR2, CCDC146, DST, EXTL2, EHD2, PVR, APOH, PGAM4, EIF3D, LIF, PLSCR3, ACTA1, MYH10, CANX, CALD1, MACF1, LPA, ASAH1, FSTL1, FERMT3, FHAD1, CRIP2, HNRNPF, DDAH1, YBX1, PTGFRN, CNTN3, MASP2, RANBP1, GART, PAM, CPXM1, PAICS, PDCD1LG2, DDAH2, NCAM2, BGN, TUBB2A, COL11A2, ALDOA, FXR2, COL4A5, PKDCC, HARS1, RARRES1, HMGN2, FBLN1, CLN5, CTSV, SEC24D, MYO9B, CCDC73, LXN, VEGFA, MXRA7, CADM1, FDPS, MIA3, PPIB, PCDHGA3, PCSK7, CLEC3B, SYNCRIP, BLVRB, STK24, COL21A1, HSPE1, PHLDB1, ANG, ITGA4, SERPINF2, NARS1, ZNF438, GBA1, PRDX4, MSN, ADD1, F10, PRMT1, RFTN1, TTN, LRRFIP1, TXNL1, CTNNB1, CPS1, PAPPA2, PSMD11, VCP, TG, CFH, TUBB4B, APOE, CTSB, NT5E, PGAM1, PPL, AP2B1, FAM114A1, MCTP1, PAIP1, RAP1B, HLA-B, CCBE1, LDHA, NAMPT, EIF4A1, NECTIN2, JAG1, PARVB, MYL9, COL2A1, FBN2, RPS19, ADAMTSL2, HNRNPA1, ATP6AP2, EEA1, PSMB2, PRKACB, HYPK, CHID1, PROCR, COL8A1, EIF2S1, CACNA1F, PDLIM5, IGF2R, CILP2, SPTBN4, CPQ, VCL, HGS, C1QBP, ITGA5, SEMA3D, CNTN1, TPM3, UBE2L3, PFDN2, NRP2, PXDN, APP, ITGBL1, SNX3, TF, CD109, ANGPTL3, RDX, GNAS, LAMA4, ENO1, GALM, NRCAM, ENPP2, APEH, ENG, COTL1, B3GAT3, H2BC15, ADI1, ALB, SCRG1, CTHRC1, IDH1, CAPZA1, C1QTNF3, PLAC9, EIF4A2, DENND4C, HSPB6, SF3B3, MAN1A2, VAPB, EIF3I, KRT16, WFS1, PRKCSH, CCT3, PSMB6, SMPD1, CSTB, F2, ECM1, BCAT1, NEDD8-MDP1, HTRA3, PURG, EFNB2, TUBA4A, TPP1, P4HA2, PCDHGB4, DNAJC10, SHISA5, NDST1, C7, NKD1, TATDN1, S100A11, DNAH12, OMD, ATP8B3, SEC31A, COL6A1, RAB14, TOGARAM1, ASPN, CNBP, JAM3, MUC5B, RAB1A, TMEM132C, ASL, GLB1, UBE2D3, HMGA1, RPS10, HEG1, H3-4, HAGH, HMGB2, MDH1, VEGFC, GSTP1, TNC, IGFBP6, PDIA4, GNA13, PCMT1, SERPINI1, RPL18, PTPRF, LGALS3, SDF4, HNRNPU, ARPC1A, AP3B1, ARHGAP21, CFAP54, NRXN2, CHAD, TARS1, DYNC2H1, ITGA2, KARS1, PSMD9, CHMP1A, RALA, C1S, EEF2, CTSD, DKK1, PPIL1, NOTCH3, PLOD2, TXNDC17, RPS11, RPL21, ZNF197, RPS21, FTH1, NUDC, P3H1, FKBP3, LRP1, VAT1, KTN1, PCDHGA12, STX12, ZDHHC20, RPL15, MGAT2, MRC2, APOA4, EIF2S3B, CHI3L2, HYOU1, CD81, ANPEP, GOT2, MANF, DCTN1, ADAM9, BDNF, MYPN, MGP, KRT7, EDIL3, STC2, EIF5A, UBE2N, B4GALT3, C6, STX7, STAB2, CTSC, G3BP2, B3GALT6, MDK, ANGPTL2, RCN2, MVP, CCT7, MAGED2, EIF2S2, YTHDF3, TICRR, MATN3, CILP, VAMP3, AMIGO2, EXOSC10, HSPB1, RTN4, GFPT2, BZW1, TALDO1, PRCP, GSTA1, CDH13, ERBB4, TXNDC5, EML2, ENO3, CHMP1B, G3BP1, MIF, TUBB3, CGREF1, ENOPH1, GASK1B, TIE1, RPS28, TXNDC15, LOXL1, TMEM132A, ACLY, ADD3, GLCE, S100A1, CKAP4, CST3, SEC13, TBCB, EEF1G, ICAM5, TSN, FKBP2, CACYBP, BCAP31, ECH1, STRAP, HDLBP, PLTP, F9, AK1, ARMH3, CPD, YBX3, PCDH18, PNP, KRT9, SSBP1, CENPI, NOTCH1, PPIF, DNAH8, LGALS3BP, G6PD, PI16, OR1K1, MTAP, PARK7, ANGPT1, FLNB, NPEPPS, PYGL, LCP1, H2AC6, PLXDC1, FAM20C, POFUT2, KRT10, FAM50B, ERO1A, ADAMTS2, SEMA7A, XRN2, GANAB, LAMP1, GALNT7, MARCKSL1, CCT6A, RPS4X, NES, GAPDH, CPE, MMP10, HDHD2, DCN, SND1, EPRS1, AGRN, PALLD, CD276, DNAJB9, MAP4, NANS, SH3GLB1, TSPAN14, KRT35, PRSS23, CCL7, SRGN, ACTR3, MFAP5, ABI1, COPZ1, DYNLL1, RNASET2, PRDX3, COL13A1, KIF5B, MASP1, RPL17, BPNT1, FKBP9, ADAMTS3, CSE1L, COL7A1, PDLIM3, EOGT, NRP1, RPL7, CTSL, GLUD1, NEB, ITGAV, BMP1, CNPY2, ECHS1, DPP9, ALDOC, APC2, TXN, EPB41L3, ZYX, LTBP1, RBP1, NXPE3, FLT4, MYO1D, CSPG4, THBS2, DSCAML1, DPP3, CZIB, NUDT5, DDB1, MCF2L, GSTM2, AP2A2, PTGES3, TES, COL16A1, EPPK1, GOLM2, RPS8, FNTA, NAGA, RBM3, PLOD1, MAP4K4, NID2, C5, RPS15, PSMA5, MMP15, PREP, CTSF, TPT1, AFM, PEPD, AHSA1, KCTD12, PDLIM7, FAP, SULF2, HNRNPA0, HSPA5, RARRES2, COPE, PIK3IP1, SERPINB8, BAG3, EIF4B, MAPRE1, ABI3BP, WASHC2A, ANKRA2, ILF2, DNAH6, YARS1, ATL3, CHST14, CTNND1, SGTA, CSDE1, BLMH, RAB5C, CHD8, HSPG2, LCAT, ITGA3, CSF3, TIMP1, ENPP1, IQGAP2, B4GALT7, TUBB1, LAMC1, AP2M1, VPS39, APC, H2BC3, PAPPA, CYCS, ECE1, THBS4, CCT5, CXCL1, ZNF81, SERPIND1, BRCA2, RNASE1, TGFBI, GNB1, FARSB, HABP2, SLIT2, DCPH1, GALNT1, ASPH, BMP2, UROD, PCDH9, ACE, RAP1GDS1, TMED10, CHPF, OSBPL3, GLRX3, CNN2, HEBP1, AK3, CHST12, STARD13, FAM3C, B4GALT5, TPM4, FHL1, FGA, SGCE, PODN, MYH2, YWHAZ, DENR, LAMA1, PSMA6, APOB, SEMA3A, FSCN1, ILK, NBL1, TUBB6, COL1A1, RPS27A, MAN2A1, LTA4H, PPIA, PCOLCE2, EPS8, KPNA4, TRIP11, CDH10, ADAMTSL1, PKM, MCFD2, B3GNT9, DMTF1, KLKB1, C1RL, HPX, INS, ANTXR2, RAD54L2, BTD, PRDX5, SEC23A, CRELD1, GREM1, FRAS1, WFDC1, RUVBL2, PROS1, PITPNB, CD44, CARS1, EIF4G2, RFC1, HSBP1, DOCK5, ARPC1B, CAST, PGRMC1, PRKAR1A, GCNT3, QSOX1, EIF3G, CYRIB, ATOX1, PSMB5, COL1A2, DNAH11, MAPK1, TGFB3, KNG1, CD99, ANXA6, TNFRSF10D, SFRP1, ZNF717, BLVRA, FUBP1, PPA1, EIF3H, CCN2, LDLR, COPG1, SERPINB1, PPP3CA, NELL2, A4GALT, WASHC4, HNRNPA2B1, PLA2G15, ATP5IF1, UXS1, CCT4, CXCL6, TOR4A, FBLN7, RPS12, RBP4, PTPRD, HSPD1, GM2A, RAB10, APLP1, KRT23, VPS13A, RPL10A, KRT3, CANT1, PARVA, CXCL5, SUMF1, ST13, PACSIN2, NUCB2, PSMA2, LIPA, LMO7, RPS6, CCL2, TIMP2, DPYSL5, CSRP1, SRPX, VTN, SLC1A5, ASNS, TKT, DYNC1I2, CLIC4, IGFALS, RELN, SUSD5, ANP32B, PPIL3, FLNC, IGF1, C8A, OAF, SERPINE2, CBR1, CAMK2D, PRDM10, LAMB2, BMPER, FUS, COL22A1, SOD2, UFM1, RYR1, FHL2, RPS2, ARHGDIA, DPYS, COL6A3, CHIA, SMS, PLS3, WDR87, ADAM12, NNMT, DLST, ZNF248, PRDX1, TFRC, SUGT1, MAMDC2, AFP, PPP1R12A, GNPTG, LY96, GBF1, SDK1, GSTO1, ASS1, NEK1, GNPNAT1, MDH2, GNPDA2, FLOT1, PPP1CB, ERAP1, GNG12, DCD, F11, TGOLN2, OGN, OPTN, LGSN, CD2AP, RIC8A, CTNNA1, NSFL1C, SCARF2, BSG, GPI, CCT8, UBE2H, AKR1C1, MMP14, HSP90AB1, MTDH, RUFY4, CHST3, GLO1, HSPH1, FABP5, NPHP3, PFAS, MOB1B, MEGF8, CRYZ, SFPQ, RHOA, CXCL2, RNF123, NOMO1, ME1, PEAR1, TSPAN6, TWF2, SEMA6D, UCHL3, APOM, BRK1, TSPAN9, LGMN, CAPZA2, MXRA8, RPLP1, ATP6AP1, HGF, TPM2, EZR, NEO1, RPS9, GNAI2, GABRP, HNRNPH3, RAD23A, RNASE4, LRRC59, IGF2, ACTG1, CALM2, SSC5D, SERPINB6, PTPRS, PDIA6, ALCAM, CFAP46, GALNT4, CAND1, ARCN1, SERPING1, RMDN3, GCNT1, SH3GL1, TDRD6, ERP29, CAPZB, ACIN1, RCN1, ALDOB, LFNG, ANXA5, DYNC1H1, ETF1, PSMD10, HEXA, PPT1, RPS3, B4GALT1, HSPA4, CLU, ERC1, TAGLN2, ITIH3, GDI2, CTSZ, EIF5, BCAR1, KRT5, ACTB, BHMT2, CXCL8, COPS2, TNXB, PGD, ESM1, SWAP70, CDH15, RPL4, S100A6, NRDC, ANTXR1, EIF4H, ACTR1A, TNFRSF10B, MYO18B, UAP1, EEF1D, UBE2Z, NID1, HRNR, CD9, MEGF6, MMP2, RPS5, ROBO1, ENO2, SVEP1, ARG1, EPHA2, NIBAN2, PHGDH, SMTN, RAB6A, PAFAH1B1, WDR1, ITGB1, RAB11B, HK1, ADSS2, PDGFRL, WDFY1, CLPB, HSP90AA1, LGALS1, PDXK, HMOX1, ADSL, SORBS3, PDCD6IP, ENAH, PTBP1, RCN3, FUT8, VWA3A, PDIA3, NUP205, HNRNPK, IDE, CLIC1, CHMP5, RAB7A, GRB2, HMGN1, RAB1B, SKP1, HMGB1, VBP1, STC1, WDR72, SIRPA, GGH, CLSTN1, KPNB1, EPHB4, PFKL, SLC7A5, ARPC5, CTTN, AIMP1, JPT2, NME1-NME2, SCYL3, OSBP2, MINPP1, ANXA1, PYGB
Column: mmc12.xlsx-SMC1_secretome-geneSymbol
Caption: Supplemental Table S3

Genes (1751): HNRNPM, LAMA3, AHCY, PCDH12, LAMC1, TMSB10, ECHS1, DDAH1, PSMB7, LRP1, PCOLCE, GNAI3, ANGPTL3, OBSCN, COPE, NPC2, CDC37, CDCP1, MTDH, CDH6, FSCN1, APP, RET, FGD2, ATP6AP1, THBS2, PDXK, H2BC15, CBR1, DPP4, EDIL3, DBNL, ITGA2, POLRMT, ACTR2, CYCS, LAMA5, CALML3, CALML5, CAND1, NAGA, RAN, MDH2, PLCB3, AXL, MMP10, ALCAM, CDH5, GLCE, MARCKSL1, UROD, SYNE2, SPOCK3, ICAM5, EXT1, GSN, TWF1, TUBB1, CARHSP1, HNRNPD, PAICS, PPP2R1A, P4HB, ADGRG6, RPL30, ABRACL, SNX3, COL1A1, MIF, RPS16, SCAMP1, CACNB3, JPT1, ITGB1, CDH13, TNC, ATXN10, ADPRS, DNAJC10, PABPC1, CS, VNN2, FBN2, ADAMTS4, MDH1, WDR1, HMGB2, HK2, F2, SRM, STMN1, RPL3, ITIH2, TET2, RPL8, IL6, NEDD8-MDP1, PFDN6, SYNJ2BP-COX16, PDLIM4, C5, ITPR1, SERPINA3, PSMA8, NAGK, FAT1, POTEE, RPL7, ATP5F1B, CNPY2, ICAM1, PTBP1, CNOT12, AHNAK, COPS2, CORO1A, MXRA8, PPIF, HSPA13, NT5DC1, GIPC1, ADISSP, IQGAP2, MT1F, CST3, EIF5, PCBP2, B3GALNT1, ENOPH1, TPI1, KIF27, PEBP1, HLA-B, POFUT1, PROCR, ADAM9, PITPNB, CRELD2, RARS1, EEF1G, UBE2D3, FST, DST, SSC5D, GLO1, BLVRB, SNX1, GPC6, GLG1, TPST1, PSME1, ALDOB, AARS1, ATIC, KCMF1, SUB1, SRSF1, PGM3, VNN1, COL8A1, ABI3BP, ITGA4, CALU, PPP1CB, COL7A1, FUS, CCT8, PTPRD, MMP3, PLAA, CRKL, MGAT5, TGOLN2, ATXN2L, SLC34A3, FBLIM1, PGAM4, F11, COLGALT1, CPQ, LMNA, AFM, HSPB6, PRDX2, CANX, EIF2A, UBE2R2, APOA1, CCN2, NIBAN2, OAF, TXNL1, UGGT1, IL1B, EIF2S3, PLOD2, ITIH1, CSRP1, INS, C1GALT1C1, PCDHGA12, DNHD1, C1S, ADAM10, GOLM1, FSTL1, TCN2, MET, NTM, FKBP3, UTRN, DKK3, BASP1, CAPZA2, BLMH, TUBA1C, SEC24D, DKK1, TFG, MAP4, APEH, RPS5, GOLGA3, TAX1BP3, RPS19, PTX3, ARF4, MAP1A, PRNP, IMPA1, CRIM1, IDH1, PFKL, FKBP9, PRCP, ANXA6, AHSA1, DYNC2H1, TLN1, APOA4, ERO1A, SPON2, MAP7D1, BZW1, LOXL3, LDHA, ATP5IF1, RPS25, ASPH, PPP1R2B, CSTB, CCDC80, CFL1, RGPD8, H1-3, PSG5, PSME2, FAM50B, PFAS, RPL34, APRT, SOD2, KTN1, LOXL1, EIF2S2, DAG1, SCAF11, HDGF, TNPO1, SMPD1, BMP2, ADAMTS7, EIF3B, EPHB4, PSMB5, CCT4, CD109, CHRDL2, AIF1L, NRP1, TES, APOD, COX6B1, RARRES1, CFL2, COL6A1, LTBP3, KIT, RCN3, IPO7, NAP1L1, GSTM1, PSMA6, CAPRIN1, BMP6, AGBL2, SEC22B, PAFAH1B1, PALLD, ME1, CLTB, METRNL, TMEM214, SRCAP, ADAMTS13, PSG4, UBE2V1, DCBLD1, BST1, SPTBN2, BTD, ARPC2, COPS4, HMCN1, RAB6A, FUCA2, ACAT2, ITGA3, ACAA2, CHPF, THOP1, ASL, PDGFRB, NRCAM, HNRNPF, PSAP, TXNDC17, CRK, ASS1, CXCL3, ADAM12, EIF3CL, COL4A5, MCFD2, C1RL, CAST, MASP1, IL1R1, PODN, RAB40C, MRC2, HINT1, GLA, APLP2, TUBB, COL1A2, ULBP2, TPM3, CTSF, CTNNA1, CYFIP2, ADAM15, NRK, LCP1, FMOD, ACTG1, C1QBP, TXNDC5, TGFB2, BMP1, TRIOBP, EIF4H, LOXL4, MAN1A2, CILP2, CAMK2D, PPFIA1, CCDC124, WARS1, HBA1, FAT4, COL13A1, TEK, UCHL3, ALDOC, B2M, B3GNT9, SBDS, IGFBP7, PDLIM2, PSMC3, TPP2, MAPRE3, CD151, ERAP2, SH3KBP1, PARK7, SELENOM, AMH, LTBP4, TINAGL1, GLRX3, LMAN2, GALNT5, PXDNL, PGAM1, MYL3, UBE2H, CNTN1, TFPI2, LTA4H, RPS20, ARG1, ITGAV, DNAJB11, CTNND1, TUT4, IGFBP1, ANKRD24, CKM, SERBP1, ETF1, TTYH3, CPS1, QSOX1, DLST, GALNTL6, PPT1, NHERF1, COL12A1, CILP, LDLR, GNPDA1, HSPA1B, SYNCRIP, HNRNPA2B1, KRT16, LIPG, CHL1, SSBP1, ATP4A, PLA2G15, GLUD2, HAGH, IGSF8, LRRFIP1, MTPN, GFPT1, LTF, PLTP, NUCB1, RPL12, HEG1, AKR1C3, C8B, YBX3, C1QTNF6, B4GAT1, HABP2, EEF2, FAP, COL4A6, CLSTN1, PRKACA, PITPNA, GALNS, RAB1B, RPS2, IL6ST, ACP1, FABP5, YARS1, CLEC11A, HNRNPH3, CD9, CFHR5, MAGED2, EIF4A2, XYLT2, PYGL, S100A10, JAG1, SERPINA1, ARFIP2, HYDIN, TEX15, CFH, PARVA, APOH, RDX, CTSO, SERPING1, PABPC4, COL11A1, FLNB, KRT6A, CNN3, LOX, C1QTNF3, SPECC1, ENG, OXCT1, PSMD11, CDH10, NAMPT, CGAS, CD59, PTGES3, PDIA3, TIPRL, MMP2, F10, PYGB, ME2, MGP, PKM, APCS, GRN, AGRN, RBBP7, DDT, FGL2, RGN, ANGPTL1, RHOC, GNAI2, PTPRK, FAM20B, RPS15A, HYOU1, SRP72, THUMPD2, VCP, MANF, SBSN, PDLIM3, DYNC1H1, ANXA10, JAM3, ENO3, ACO2, AOC3, AK2, TIMP3, TWSG1, PAK2, NUDT5, SPARCL1, CLU, KPNA1, AKT1, PTGDS, MFAP2, POFUT2, BMPER, SWAP70, PSAT1, SLIT2, PALM2AKAP2, RPLP0, ADM, CXCL12, JPT2, PSMD2, NME1-NME2, RALB, PFN1, VPS29, FDPS, BPNT2, PURG, ARSA, IDUA, COMP, GDI2, COL2A1, DPYS, PSMD1, RSU1, DPYSL3, EFNA1, MAPK1, FGFR1, PA2G4, DBI, FBLN2, SERPINE1, RACK1, MAP2K2, FERMT2, FKBP2, H3-4, TIMP1, ATL3, TMSB4X, RPL14, FSTL3, TJP1, HEBP2, HNRNPC, ISOC1, CHD6, GBP4, PPP1R14B, NAXE, CALD1, GJA1, EDF1, NBL1, BCAP31, TNS1, MMP14, HNRNPR, OGN, ECE1, NOTCH3, CAPN2, TTR, MAN1A1, DLD, ELOB, GBE1, GNPDA2, GDF15, LTN1, ACTR3, KRT8, BLVRA, PAFAH1B2, MEGF8, IGFBP5, VCAN, PURA, ARHGDIB, ANGPTL4, SF3B3, RPL15, COL16A1, AK1, LDHB, TUBA4A, PPP1R18, SOD1, USP14, TNFAIP6, DDR1, GLUD1, COL3A1, FAU, TICRR, CTSB, XRCC5, OS9, PGRMC1, LCA5, DYNC1LI2, DTX3L, PSMC6, ANPEP, DPP7, TXN, IST1, PSMC4, HGD, HSPA5, EIF5B, PRKAR1A, DARS1, CTSK, NEU1, SNRPF, FHL2, EHD2, GGH, SLF1, NNMT, IQGAP1, DCD, MOB1B, CSF3, ECI1, BGN, NSD1, PPIA, KRT18, KRT2, LARP1, ANGPTL2, GOT1, LUM, SLC1A5, PIK3IP1, KRT4, MYO1D, THBS3, DCPH1, ELL2, CRELD1, SULT1E1, FHL3, ESYT1, MT2A, PDIA6, PCDHGC5, METRN, KRT1, CDH11, CAD, LGALS3BP, SNX12, CHMP5, TCP1, SLC12A2, LIPA, ADAMTS1, PCLO, CBLN4, PGLS, P4HA2, CFAP54, FGA, MYL9, FBLN7, RPL19, KRT17, PCSK5, PDLIM7, MAN2A1, SHBG, PSMB4, CXCL5, BIN1, KIF5C, CCT3, ENO2, PREP, LAMP2, RBBP4, PCDH18, UGP2, ACTN1, CD248, GALNT1, RBM3, INHBA, NRDC, HLA-A, MEGF10, BRWD1, F9, COPG1, MFAP4, CAPN1, PTMS, VWA1, PDLIM5, BCAT1, ADD1, ITGA5, MDK, STXBP1, ILK, SERPINH1, MBTPS1, EPRS1, PAMR1, IL1RAP, KLC1, GMFB, NDST1, SETD2, DCTN1, SULF1, MYLK, ACTA2, EIF2S1, KLKB1, SND1, PRDX3, CPE, NACA, HLA-C, XPOT, SCRN1, EFNB1, TALDO1, MSN, PNP, IGFBP4, YWHAZ, SNED1, B3GAT3, RAB10, KRT75, MPRIP, MYH10, RPL5, KPNB1, ALDH2, GMPR2, QDPR, UBAP2L, LRP11, ATOX1, TPM1, PLCB2, PGD, COPB2, UFC1, FUT8, IGFBP3, SLC25A31, OMD, COTL1, YWHAH, COL5A2, CTSZ, VEGFA, ANXA5, CXCL1, SLC39A10, RPS7, KRT7, HMGCS2, LRRC59, FKBP14, RNPEP, NPEPPS, PFDN5, GGCT, ERP44, GLRX, EHBP1L1, PSMC5, RBP4, VLDLR, COL22A1, CADM1, PSMB3, PGK1, TMEM132A, DDX1, GPX3, ADSL, EIF3A, H4C1, RELN, MFGE8, FNTA, RPL11, SLC3A2, ADD3, VCL, COL15A1, PRSS23, TIE1, YTHDF3, NENF, SPTA1, KNG1, GALNT7, CAV1, RPS11, ATP7B, INPPL1, CETN2, YWHAG, MGAT1, AKR1C1, HSP90B1, SEC31A, ARPC4-TTLL3, CLMP, GANAB, ATF6B, EIF1AX, MATN3, CXCL2, RAB8A, KRT9, COL5A3, ROBO1, NSFL1C, ALB, LRRC43, TMED4, RPS17, LAP3, CACYBP, TUBA1A, NAP1L4, CASP3, EXTL2, STIP1, NOMO1, AP2M1, SAA2-SAA4, SERPINB2, GBA1, PRDX1, SH3BGRL3, GREM1, GSTM2, CGREF1, PDGFRL, KPNA4, CTSD, TARS1, PPIB, GASK1B, IFI30, RPS3A, FASN, RGMB, ADAMTSL4, XYLT1, RAB7A, FKBP4, AP1M1, DNASE2, TUBB4B, HAPLN1, SEC14L2, FBN3, RTN4, PLSCR3, MAT2A, SRGN, KIF5B, RPL21, A4GALT, NUDC, RPS23, CPA4, CLEC3B, CRIP1, CHST3, P3H1, KRT79, HSPG2, PLXDC2, AFP, AKR1C4, SVIL, VAPA, LRRC17, GSTO1, P4HA1, PLG, ADAMTS12, RPS21, RPS18, REV3L, TUBB3, DPYSL2, RECK, STK24, FH, CSF1, CCT6A, RANBP1, GBF1, HSPA9, PRPH, PPIL1, DDB1, APEX1, AKAP11, TAF2, APOM, RPS9, GAPDH, AHNAK2, TWF2, FAM20C, STAT1, RNASET2, FRAS1, FAM114A1, LAMA1, PPM1F, TOR1B, ANG, MVP, ENO1, HNRNPA3, RCN1, TGFB1, CD14, MAP4K4, KIAA0319L, GALNT10, RANBP2, RPL7A, CCBE1, SCUBE3, PACS1, EEF1D, FUCA1, DTD1, MMP1, DES, BCAR1, UAP1, CTNNB1, GART, LMO7, RPL28, UBE2N, FHAD1, MAN2B1, PAIP1, EEA1, COPA, PCDHGA11, UBE2L3, EIF3I, CAP1, ARCN1, CDV3, FCGBP, RRBP1, DCTN2, HMGA1, FBN1, LRP8, UFM1, AP3B1, ANGPT1, RPSA, RPL13A, S100A11, VTN, SEZ6L2, CMPK1, CFAP46, MAPRE1, NME1, MELTF, SLIT3, PAPPA2, EVL, CORO1C, SEMA4B, G6PD, EPHA2, A2M, IDE, CHD9, RNASE1, ZNF185, SEMA4C, TRIP11, HK1, LAMA4, PDIA4, GALC, HNRNPA1, MAP1LC3B, TJP2, HRNR, NUCLEOLIN, RAP1B, ADAM23, DBN1, SLC16A3, ACTN4, RPL17, TG, EIF4EBP1, HGFAC, USO1, NPPB, HRG, HTRA3, PLIN3, ATP6V1B2, PDCD6, PROS1, BAG3, ALDH9A1, F5, ADK, CP, EIF4B, FGF7, IGFBP6, GOLGA4, COL4A1, EIF3D, CCDC146, RPL6, G3BP1, B4GALT4, RPL27A, CNBP, LAMB1, SH3BGRL, IGF2R, RPS27A, RAB11B, KRT10, YWHAQ, LAMC2, PDCD5, RPS12, TMOD3, LAMA2, ARPC1A, RPS13, PCDHGA3, NFASC, SEC13, EIF1, HSPE1, MYCBP2, SLC38A10, NID1, TTC17, NEDD4, SFRP1, FBLN1, ADH5, ATP1B3, PPA1, TFPI, ZNF804A, TPD52L2, POSTN, AP2B1, COL6A3, VBP1, REXO2, FLNA, RPL18A, PEPD, COL6A2, PCSK6, LOXL2, NEO1, SRI, BOLA2, EPB41L2, HARS1, STX12, NRP2, TRMT5, HPD, MMP16, CTTN, CD44, AP2A2, C1R, HDLBP, POGLUT2, PCNA, ACAN, CFI, ANXA1, LTBP2, AHSG, SRPX, RAD23A, VASN, CHI3L2, HNRNPH1, GDI1, H2AC6, VAPB, RPS27L, RHBDD2, RPS8, EIF4A1, CAPZA1, HSPD1, ARHGDIA, TPM2, PAPPA, PDCD1LG2, SMS, PI16, PXDN, SKP1, UNKL, CARS1, RPLP2, VAT1, VCAM1, YWHAE, TXNDC12, TPM4, SRSF2, BSG, GRB2, SPTBN1, ATRN, MATN2, CUTA, TRIP10, ZYX, NDRG1, NTN4, ENPP1, ADSS2, TNXB, CAPZB, NID2, SUMO4, HEXB, PAK1, EEF1B2, HMGB1, RAC1, EIF5A, CDH2, CFHR3, VWF, ANKRD26, B4GALT7, TUBB4A, GLOD4, JMJD8, PSMB6, MYL12A, COPB1, PDAP1, CCL7, ESM1, KIAA0408, COL5A1, PRG4, HGF, PTMA, LMAN1, PGM2, COL4A2, RPS10, PCOLCE2, TAGLN, DNAH9, MYH1, PTPRZ1, ACLY, SCRG1, NUCB2, ANTXR1, SYNPO, IARS1, FAM120A, MYH9, XPO1, TSN, COLEC12, AKAP12, SERPINF2, ENPP2, CRLF1, COPZ1, HSP90AA1, SRP9, RPS3, CLSTN3, KPNA3, YWHAB, TBCB, ALDOA, GSPT1, IPO5, FKBP10, PSMD9, IDH2, SRPX2, GCNT1, JARID2, EPB42, CXCL6, ITIH4, AP2A1, SPTAN1, SIL1, KARS1, LIMA1, DCN, RPS28, CCDC50, SEMA3C, ABHD14B, MIA3, ERAP1, NEB, PRKCSH, OLA1, GPC1, FLII, GNS, NPR3, PLOD1, SNX2, CAVIN1, KIF1B, ADAMTSL2, PTGFRN, RALA, CAPNS1, MESD, CNN2, CCT2, CD63, ATP6V1A, SACS, MAN1B1, CEP135, SDCBP, CPXM2, TF, PTK7, SEMA3A, VPS35, ELOC, NCAM1, VWCE, IGF2, AKR1B1, MYL6, TFRC, KITLG, UBE2K, S100A13, TASOR2, PSMA3, ROCK2, LGALS3, COL18A1, VIM, SFRP4, CANT1, GPI, RNASE4, DLEC1, EIF4G1, EFEMP2, ADAM19, HPRT1, HNRNPU, PDCD6IP, PEA15, GSTP1, RAI14, CD55, FURIN, NECTIN2, GCN1, SMOC1, PRSS1, ARSB, ATP5F1A, SDC4, GC, MAT2B, CAB39, MYDGF, GAS6, PDGFRA, SVEP1, RAB2A, UBA1, CLTC, CLTA, PCDHGC3, PLBD2, OTUB1, SYT14, HSPH1, OPTN, BRK1, HNRNPL, DPP3, HGS, PLOD3, PSMB8, CYRIB, DENR, GRPEL1, CHIA, ARPC3, NIBAN1, DYNLL2, HSPA8, TAGLN2, CA12, ATP1A1, PSMD6, EHD1, STRAP, APOE, RAB1A, PSMA1, C4A, PSMD10, EPB41L3, DSP, PLEC, CRIP2, CSPG4, G3BP2, UGDH, FKBP1A, KCTD12, PDLIM1, LMNB2, GNB1, PPIE, AP1B1, ATP6AP2, ARPC1B, PPP1R12A, PTPRS, SOD3, SCP2, NARS1, PLAT, RAD23B, F13B, NELL2, ST13, PLAUR, CALR, HEXA, GFUS, SEMA6D, AGFG1, GSTA1, ACOT7, MINPP1, SERPINA5, RAP1GDS1, ARHGAP1, CSE1L, WASHC4, METAP2, FKBP7, MYH7B, TGFBI, RPL10, LY96, IGFALS, GSR, PC, CMBL, GALNT14, CLIC4, ALDH1A3, HSPA4, PSMA2, GOLIM4, TPP1, ARPP19, CD99, MGAT4B, PDIA5, MFAP5, APOB, ADAMTSL1, THBS1, COPS3, CTBS, B3GNT2, GPS1, CACNG6, CTSA, LTBP1, SET, C2, REPS1, ACTR1A, ASNS, C7, DDX3X, ARPC5, KDM5A, STC2, PLAC9, EML2, PRDX4, ACY1, PMCH, HNRNPDL, GLIPR2, IL33R, SUMF1, CSTA, CHST11, CLUH, PTPRF, PTGR1, CTSC, CSDE1, ITGBL1, VAMP3, VEGFC, SERPINB6, AGO2, SERPINC1, MARCKS, MST1, CCT7, MGAT2, AKR1A1, ILF3, PGM1, HERC6, C9, PTPRG, RPS15, MAP1B, SUGT1, GNG12, RIDA, PAM, CDH24, SPOCK1, ENAH, MTAP, FLT4, PRRC2C, S100A1, S100A16, EGFR, AP1G1, COL14A1, CKAP4, DCBLD2, LGALS1, RPL27, LPP, RCN2, NT5E, LGMN, CNDP2, PTPN11, PPP3CA, KRT77, EIF3L, CCT5, NAGLU, ITM2B, DSTN, GALNT2, SHROOM3, HSPA1L, ISG15, GOT2, FAH, NCAM2, CCN1, XXYLT1, PLS3, RALGAPA1, CDC42, THBS4, DNPEP, GSTM5, PRDX6, RARRES2, EXT2, DNAJC3, CHI3L1, PRDX5, PLCH1, EFEMP1, IGFBP2, PVR, EIF3J, DNAH8, LOXHD1, NUTF2, CTSH, CTHRC1, ITIH3, RPL10A, CFD, SIRPA, ARF1, MMP19, PICALM, CZIB, CTH, QSOX2, PPIC, TBCA, EZR, HNRNPAB, GNAS, OLFML3, TGM2, FAM3C, GAA, LASP1, TXNRD1, SERPIND1, MAMDC2, PFKP, VAMP7, NEXN, AKR1D1, NPM1, COL21A1, RPLP1, TGFB3, TXNDC15, HSP90AB1, SERPINE2, PCMT1, GLB1, EML4, FN1, RPS14, PTPRJ, H6PD, CAT, CD81, LAMB2, BHMT, TSPAN9, CLIC1, USP5, RNH1, RPS29, C3, PAPSS2, LXN, H1-5, FABP1, LIF, FBLN5, PRMT1, CLN5, ADAMTS2, NEK9, MXRA7, WDFY1, VPS26A, PSMB2, C8A, PPP3R1, PSMD3, MEGF6, ADAM17, EMILIN1, ACTB, CEP170, C1QTNF1, S100A6, CALM2, SPON1, SERPINB9, GNPTG, SH2D4A, ST3GAL1, AKR1B15, XPNPEP1, TKT, SPARC, SEMA7A, SERPINA7, NOTCH2, HTRA1, ANXA2, MACF1, HNRNPK, STC1, CORO1B, CHMP4B, ENDOD1, SULF2, TTN, MMRN1, CACNA2D1, IPO9, CEMIP, AEBP1, FAM20A, SERPINF1, VPS39, CTSL, RPS4X, RUVBL1, CRTAP, HSPB1, SUSD5, GNB2, SHISA5, FTH1, DDAH2, PSMA4, ERP29, PGLYRP2, PPP1CA, UCHL1, TIMP2, FLT1, DDX39B, CCL2, PTPRM, PSMA7, MYOF, CLIP1, PKDCC, THY1, MANBA, RPL4, KPNA2, HPX, SUMF2, NHERF2, SDF4, KCNB2, USP9X, PSMA5, SNAP23, HIBADH, GALNT12, ECM1, TNFRSF12A, EFHD2, HDAC2, TSKU, RFTN1, DMBT1, ESD, B4GALT1, PLXNB2, SEC23A, F13A1, ANP32B, AMY1A, DYNC1I2, EGFL7, FLNC, PHPT1, CHD7, PATJ, PTPA, SERPINB1, GM2A, NES, PCBP1, GALNT4, PIP, TPT1, CHID1, COL11A2, CHST14, ISLR, GSS, CXCL8, YBX1, LAMP1, PSMB1, VASP, EIF3G
Column: mmc12.xlsx-SMC2_secretome-geneSymbol
Caption: Supplemental Table S3

Paper: PMC9035411 (part 1 of 2)
